Paper: PMC12062925
Source: Rummagene, which extracts columns of genes from supplementary tables. Genes are given as human symbols even where the study used another organism, and not in the table's order.

Column: IJC-157-170.nxml-TABLE_1-Genes
Genes (15): ACBD5, ATF3, CSF1, CXCR4, DPP4, ENO2, GTF2IRD2, MAEA, MATN2, MLX, OR2B6, RFX5, TIMP3, VCP, VDR

Column: IJC-157-170-s001.pdf-1-Gene_name
Genes (6): ACBD5, GBP1, MAEA, NRIP1, SP100, VDR
